Paper: PMC12477272
Gene lists read by software from the paper's tables and supplementary files (Rummagene). Names were converted to human gene symbols, whatever the organism studied; row order is not kept.

Column: FSN3-13-e71019-s001.docx-0-Genes
Genes (9): RBKS UGT2B10 UGT2B4 UGT2B7 UGT2A3 ALDOB G6PD PGM1 AKR1B1
